Paper: PMC6172320
Source: Rummagene, which extracts columns of genes from supplementary tables. Genes are given as human symbols even where the study used another organism, and not in the table's order.

Column: Table_3.DOCX-0-Biomarker
Caption: Supplementary Table **S3**  Click here for additional data file
Genes (7): BDNF, CCL2, CKB, ENO2, MMP9, NRGN, VSNL1

Column: Table_2.DOCX-0-Marker
Caption: Supplementary Table **S2**  Click here for additional data file
Genes (9): BDNF, CCL2, CKB, ENO2, GFAP, MMP9, NRGN, S100B, VSNL1

Column: Table_4.DOCX-0-Biomarkers
Caption: Supplementary Table **S4**  Click here for additional data file
Genes (6): BDNF, CCL2, CKB, ENO2, NRGN, VSNL1

Column: Table_1.DOCX-0-Biomarker
Caption: Supplementary Table **S1**  Click here for additional data file
Genes (7): BDNF, CCL2, CKB, ENO2, GFAP, NRGN, VSNL1
